Paper: PMC8238217
Source: Rummagene, which extracts columns of genes from supplementary tables. Genes are given as human symbols even where the study used another organism, and not in the table's order.

Column: pone.0251630.s004.docx-0-Human_Symbol
Caption: (**S1 Table**)  Candidate cancer genes.List with genes described in the candidate cancer gene database that are part of the top 100 most occurring mutations in MSI colon cancer. Rank: Relative rank assigned to CIS in study.(DOCX)  Click here for additional data file
Genes (30): ACVR2A, BMPR2, BRD3, CAMTA2, CARD11, CCR5, CEMIP2, CSMD3, DOCK3, FHOD3, HNRNPL, IGF2R, LARP4B, MECOM, NAP1L1, NR1H2, PLEKHA6, QKI, RAB28, RNF43, RPL22, SLC3A2, SMARCAD1, SON, SVIL, TMPO, TNRC6C, WDTC1, XYLT2, ZBTB20
